Paper: PMC1525191
Gene lists read by software from the paper's tables and supplementary files (Rummagene). Names were converted to human gene symbols, whatever the organism studied; row order is not kept.

Column: 1471-2164-7-118.nxml--Gene
Caption: genes identified in this study are novel candidate genes with respect to autism, Table **7**  Differentially expressed candidate genes from microarray experiments mapped in silico to autism susceptibility genes and QTLASSCHL1IL6R-beta, gp130IL6STDAPK1FLAP, ALOX5APITGB7EGR2ROBO1
Genes (57): ADAM19, ALOX5AP, AMPD3, APOC1, APOE, ASS1, ATF3, AUTS2, BCAT1, CBS, CD38, CDC14A, CDK6, CHL1, CR2, CTF1, CYP1B1, DAPK1, DST, EGR2, F13A1, FAR2, FLT1, GGA2, HCK, HMGB1, HSPA8, IGLL1, IL6ST, IL7, ITGB7, KIF1B, LARGE1, LMBR1, LSP1, LTB, NAGLU, NAMPT, NR4A2, NTRK2, P2RX5, PAWR, PITPNC1, PLXNB2, PTGS2, PTK2, ROBO1, RRM2B, SCD, SETX, SLC38A2, SOS1, SPRED1, TNFSF11, TSLP, UAP1, UBIAD1

Column: 1471-2164-7-118.nxml--Candidate_Gene
Genes (8): ALOX5AP, ASS1, CHL1, DAPK1, EGR2, IL6ST, ITGB7, ROBO1

Column: 1471-2164-7-118.nxml--Gene_name_or_description
Genes (18): ATXN7L1, CCL3L1, CD44, CHL1, CHST2, COTL1, CYP7B1, EGR2, ELMOD1, FLT1, GPR55, IL6ST, ITGB7, L1TD1, NAGLU, PAG1, PTPRK, SAMSN1

Column: 1471-2164-7-118.nxml--Candidate_gene
Genes (7): ASS1, CHL1, DAPK1, EGR2, IL6ST, ITGB7, ROBO1
